Source: Rummagene, which extracts columns of genes from supplementary tables. Genes are given as human symbols even where the study used another organism, and not in the table's order.

Genes (21): ABCG2 AGPAT2 AKT2 BCL2L2 CCND1 CDK1 CDX1 FGFR1 FOS HMGA1 HMGA2 LGR5 LRG1 MAPK1 PIN1 PLK1 PROM1 RAC1 ROCK1 S100A8 SP1
Column: fgene-11-00582.nxml--Target_gene
Caption: than 200 genes each. Furthermore, using HMDD (Huang et al., 2019) we reported in **Table 1**  MiRNAs found in hPDLSCs-derived EVs associated to specific cancerS100A8AGPAT2RAC1PROM1ABCG2LGR5HMGA1PIN1FGFR1AKT2PLK1SP1CDX1CCND1CDK1FOSHMGA2BCL2L2ROCK1MAPK1LRG1

Paper: PMC7287171
